Paper: PMC2991198
Gene lists read by software from the paper's tables and supplementary files (Rummagene). Names were converted to human gene symbols, whatever the organism studied; row order is not kept.

Column: fnhum-04-00216.nxml--Unnamed_0
Caption: non-overlapping comparisons that completely account for the effect variance in the ANOVA (see Table **1**)  Orthogonal Contrasts used to describe differences between blockC1C2C3C4C5C6C7
Genes (6): C4A, C5, C7, C3, C2, C6
